Paper: PMC12645104
Source: Rummagene, which extracts columns of genes from supplementary tables. Genes are given as human symbols even where the study used another organism, and not in the table's order.

Column: CCHTS-28-11-1844.nxml-Table_3-Target
Genes (6): AKT1 CASP3 JUN STAT3 TP53 VEGFA
